Paper: PMC11213464
Source: Rummagene, which extracts columns of genes from supplementary tables. Genes are given as human symbols even where the study used another organism, and not in the table's order.

Column: jci-134-179122-s219.xlsx-Figure_S3A-GeneSymbol
Genes (113): ACLY ALDOA ANXA1 ANXA2 ATL3 CAV1 CAVIN1 CCT8 CDIP1 CDK5RAP3 CLINT1 COPS3 CTCFL DDI2 DMRTA1 EEA1 EIF2S3 EIF4G1 EML3 ENO1 EPB41L2 EPHA2 EPN2 ERCC8 EZR FASN GNG5 GPRC5A H2AC21 H2AC25 HNRNPA1 HNRNPA2B1 HNRNPAB HSPA8 IMPDH2 ITCH ITGB1 LAMTOR1 LMNA LMNB2 MACROH2A1 MAGEA4 MATR3 MIF MORF4L1 MYH9 MYL6 MYOF NACA NCAPD2 NONO NUMA1 NUP188 NUP205 NUTF2 OGT OSBPL11 OSMR PABPC4 PABPN1 PCM1 PFKFB3 PPP1CA PPP2CA PRKCI PRKDC PRPF19 PRPF8 PSMC4 PSMC6 PSMD2 PSMD4 PSMD7 RBCK1 RBMX REEP4 RFC2 RNF114 RPL12 RPL18 RPS19 RPS2 RPS27A SCAMP1 SLC12A2 SLC26A11 SLC29A1 SLC38A2 SLC6A6 STAM2 STX8 SYT15 TBC1D15 TMEM59 TMPO TRAF3 TRIM29 TUBA1C TUBA3D TUBB TUBB2A TXNRD1 UBA1 UBA3 UBA6 UBE2C UBE2G1 UBQLN1 UCK2 VAMP7 VCP WDR41 ZNF280C

Column: jci-134-179122-s219.xlsx-Figure_S3B-Gene_names
Genes (492): ABCF2 ACP1 AHNAK AKAP8 ALB ALDOA ALYREF ANKHD1 ANKRD17 ARG1 ASPRV1 ATN1 ATP5F1A ATP5F1B ATP5F1C ATP5MF ATP5PO ATXN2 ATXN2L AVEN AZGP1 AZI2 BAG2 BAG4 BCLAF1 BLMH BUD31 C12orf56 C1QBP CALML3 CALML5 CAPRIN1 CASC3 CASP14 CAT CBX4 CCNT1 CCSER2 CCT2 CDC20 CDC42EP1 CDC5L CDC73 CDKN2AIP CDSN CEP170 CFI CFL1 CHERP CIRBP CISD3 CITED2 CLK3 CNBP CNN3 COX6C CP CPSF6 CPSF7 CREG1 CRIP2 CRTC2 CRTC3 CSRP1 CSRP2 CSTA CTNND1 CTSD CTTN CWC25 DAZAP1 DBI DCAF13 DCD DDX1 DDX17 DDX21 DDX3X DDX3Y DDX5 DDX6 DERPC DHX30 DHX36 DHX9 DIAPH2 DMKN DNAJC9 DRC2 DSC1 DSC3 DSG1 DSP ECM1 EEF1D EIF3D EIF4B EIF4E EIF4ENIF1 EIF4G1 ELAVL1 EMSY ENO1 ENSA ERBIN ERH EWSR1 FABP5 FAM120A FAM168A FAM168B FARSA FAU FBL FBRS FHL1 FHL2 FLG FLG2 FLNA FMR1 FRMD4A FUBP3 FUS FXR1 FXR2 FYTTD1 G3BP1 G3BP2 GADD45GIP1 GAPDH GAPDHS GAR1 GATAD2A GM2A GPBP1 GPBP1L1 GRN GSTP1 GTSE1 H1-5 H4C16 HBA2 HLTF HNRNPA0 HNRNPA2B1 HNRNPA3 HNRNPAB HNRNPC HNRNPD HNRNPDL HNRNPF HNRNPH1 HNRNPH2 HNRNPH3 HNRNPK HNRNPL HNRNPM HNRNPR HNRNPU HNRNPUL1 HNRNPUL2 HPSE HRNR HSD17B4 HSP90AB1 HSPA5 HSPA6 HSPA8 HSPA9 HSPB1 HSPD1 HYLS1 IGF2 IGF2BP2 IGF2BP3 IL36G ILF2 ILF3 IMMT IP6K2 JMJD1C JUP KHDRBS1 KHSRP KIAA1671 KIF23 KLF13 KLF16 KLF3 KLK11 KLK5 KLK7 KMT2A KPRP LARP1 LARP4 LARP4B LASP1 LDHA LGALS1 LGALS3 LGALS3BP LGALS7B LMNA LONP1 LRRC59 LRRFIP1 LRTM3 LSG1 LSM12 LSM14A LSM4 LTF LUC7L LUC7L2 LY6G6C LYZ MAP3K20 MAP4 MATR3 MAZ MCM3 MCM5 MCRIP1 MFAP1 MND1 MOV10 MPLKIP MRPL14 MRPL16 MRPL57 MRPS12 MRPS14 MRPS18C MRPS7 MTREX MVP MYCBP NCCRP1 NCOR2 NDFIP1 NDUFA6 NDUFA7 NDUFB10 NDUFB4 NDUFB9 NDUFS5 NDUFS6 NEU2 NFIC NOB1 NONO NOSIP NPHP1 NPM1 NTPCR NUCLEOLIN NUDT21 NUFIP2 NUP153 NUSAP1 OTUD4 PABPC1 PABPC4 PABPN1 PALLD PBDC1 PCBP2 PCLAF PCMT1 PDHA1 PDLIM7 PGAM5 PHF3 PIN1 PKM PKP1 PKP3 PKP4 PLEC PNN POF1B POLDIP3 PPHLN1 PPIA PPIL1 PPME1 PPP1R10 PPP1R13B PPP1R13L PRDX1 PRDX2 PRKDC PRNP PROSER3 PRR3 PRRC2A PRRC2B PRRC2C PSMA5 PSRC1 PTBP1 PURA R3HDM1 RACK1 RAE1 RAN RAVER1 RAVER2 RBBP6 RBM14 RBM17 RBM22 RBM27 RBM3 RBM33 RBM38 RBM39 RBM7 RBMS1 RERE RNASE7 RNMT RPL10 RPL11 RPL12 RPL13 RPL13A RPL14 RPL15 RPL17 RPL18 RPL18A RPL19 RPL21 RPL22 RPL23 RPL23A RPL24 RPL27 RPL27A RPL28 RPL29 RPL3 RPL30 RPL31 RPL32 RPL35 RPL35A RPL37A RPL38 RPL4 RPL5 RPL6 RPL7 RPL7A RPL8 RPLP2 RPS10 RPS11 RPS12 RPS13 RPS14 RPS15 RPS15A RPS16 RPS17 RPS18 RPS19 RPS2 RPS20 RPS21 RPS23 RPS24 RPS25 RPS28 RPS29 RPS3 RPS3A RPS4X RPS5 RPS6 RPS7 RPS8 RPS9 RTCB RTRAF S100A11 S100A8 S100A9 SAFB SAFB2 SBSN SCAF8 SDHA SEC13 SEC16A SERBP1 SERPINA12 SERPINB12 SERPINB3 SERPINB4 SERPINB7 SERPINC1 SF1 SFN SFPQ SH3BGRL3 SLAIN2 SLC25A3 SLC25A6 SLC38A2 SLIRP SNRPC SNRPD3 SNW1 SOD1 SOS1 SPATS2L SQSTM1 SRRM2 SRRT SRSF3 SRSF7 SRSF9 STAU1 STAU2 STIM1 STON2 SUCLG1 SYNCRIP SYNPO TAB2 TAF15 TBL1XR1 TCF12 TCF20 TDRD3 TGM3 THRAP3 TIAL1 TMPO TNRC6A TNRC6B TOP3B TPI1 TPT1 TPX2 TRIM21 TRIM29 TRIM4 TSLIG2 TSLIG3A TSLIG3B TTC28 TUBA1C TUBB TUBB4A TUBB4B TUBB8 TUFM TXN TYMP UBAP2 UBAP2L UBE2C UPF1 USP10 VIM VTN WIZ WNK1 XRCC6 XRN1 XRN2 XTBD1 YBX1 YTHDF1 YTHDF3 YWHAZ ZC2HC1A ZC3H14 ZCCHC8 ZNF143 ZNF24 ZNF318 ZNF593 ZNF609 ZNF638 ZNF706 ZNF787
